Paper: PMC9983221
Gene lists read by software from the paper's tables and supplementary files (Rummagene). Names were converted to human gene symbols, whatever the organism studied; row order is not kept.

Column: 13046_2023_2600_MOESM8_ESM.xlsx-HCT116-Unnamed_1; 13046_2023_2600_MOESM8_ESM.xlsx-KM12-Unnamed_1; 13046_2023_2600_MOESM8_ESM.xlsx-RKO-Unnamed_1; 13046_2023_2600_MOESM8_ESM.xlsx-SW48-Unnamed_1; 13046_2023_2600_MOESM8_ESM.xlsx-HT55-Unnamed_1; and 10 more
Caption: Raw normalized sgRNA counts per sample per cell line are available in Supplementary Table **S1**  Additional file 8: Table S1. Raw normalized sgRNA counts per sample per cell line of the CRISPR-Cas9 drop-out screen performed
Genes (513): STK4 LMTK3 CDK15 WNK2 LMTK1 MAPK11 FLT1 DAPK2 STRADB GRK4 EPHB1 PDK4 TEK MASTL NUAK1 KSR2 NUAK2 EPHA6 PRKAA2 CLK3 TYRO3 NEK3 CDK13 TRPM7 CSNK1A1 PRAG1 PDK1 MAP2K2 MYLK2 EPHA10 RIPK3 HIPK4 FER CDK8 ULK4 DAPK1 BMX CDKL2 HCK MYLK3 MYO3B PAK6 ROCK1 CSNK1D MET VRK3 MYLK4 MAPK6 ROCK2 CSNK1G1 FRK MAP3K13 ROR2 CAMK1 WNK3 MAP3K6 PTK2 TSSK1B RPS6KA4 LRRK1 NEK11 SBK2 MAP2K1 MKNK1 ITK ALPK1 MAP3K2 RIOK2 TAOK2 KALRN OXSR1 CDK3 PASK ADCK2 SRPK3 DCLK2 PIK3CA ACVR1C RNASEL CAMK2B EPHA1 MAST4 PLK4 PDGFRA HIPK3 MELK CDKL4 PHKG2 GRK7 STK17A MAPK9 MAP3K7 FLT3 NRBP2 PDGFRB STK33 PTK6 ZAP70 TRIB1 WEE2 PAK4 PLK2 CDK17 GUCY2F TNNI3K MAPK4 PIK3CG MYLK CSNK2A1 ROS1 MAST3 PRKX NEK1 ATR PSKH1 STK17B PRKG2 PRKD3 PTK2B SLK FYN PRKCD CAMK2G SPEG HIPK1 MAP3K1 CAMKK2 PRKACA MAP2K3 AKT1 MAP3K15 CDK6 KSR1 MUSK NEK4 AMHR2 MAP3K5 BUB1 STK31 CAMK2D GUCY2D STK3 AURKB EIF2AK4 CDC42BPA PAK5 AURKC MAP4K2 CDKL3 STK24 MARK2 MAPK15 CIT FGFR3 CDK12 NEK9 LATS1 PIM3 EEF2K EPHB6 PRKACG GUCY2C MAP2K4 MAPK12 RSKR PBK ACVR2B CSNK2A2 COQ8A WNK4 RPS6KA3 NEK6 GRK1 ILK CDK14 PAN3 TGFBR1 TAOK3 HUNK TTBK1 ACVR1 SGK3 TTK CDK7 TRPM6 CDK16 MAP3K11 CDK19 MAPK14 FLT4 MAPK8 PSMC4 LMTK2 EPHA7 ERN2 MOS RIPK1 DYRK1B NTRK2 ALPK2 ERN1 DDR2 KIT PRKCA JAK1 TRIO MAP4K1 MAK TYK2 BRSK2 CAMK4 STK32B PHKG1 PKDCC MERTK PRKCE PIK3R4 TBCK SYK TNK1 LCK FGR ARAF MARK3 PKMYT1 CAMK2A PRKCZ DYRK4 GAK CAMKK1 SCYL1 EIF2AK3 EPHA5 CLK1 ERBB4 BCKDK IRAK1 MAP3K3 STRADA EGFR MST1R PIM2 COQ8B MAP2K7 SGK2 GRK5 BRAF TTN MATK STK40 MARK4 ALK ROR1 DCLK3 TSSK4 WEE1 CDK9 LATS2 ABL1 PRKCQ CDC42BPG PRKG1 MAP3K10 AAK1 MAPK3 NRK LYN SCYL2 MARK1 INSR PDK3 RYK WNK1 TNK2 TAOK1 IRAK2 STK25 FASTK TGFBR2 LIMK1 NTRK3 ALPK3 MAP3K19 PINK1 STK36 MINK1 RPS6KA1 TEX14 ACVR2A NIM1K YES1 IKBKB MAP3K8 MAPK7 OBSCN ADCK1 PRKACB NLK SGK1 BMP2K CSF1R CSK RIOK1 MAP3K12 TRIB2 CHEK2 TSSK3 SRMS CDKL5 CHEK1 BMPR1B PSMB2 EPHB3 LTK EPHA4 PRKD2 PSMD11 TESK2 GRK2 RIPK2 JAK2 NEK8 NRBP1 RPS6KL1 ANKK1 PKN1 MLKL STK39 ERBB2 JAK3 CDKL1 SBK1 CDK11B TLK2 ULK2 BUB1B PXK CAMKV SIK1 MAP2K5 CDK20 MAP3K4 RPS6KA2 BLK CLK4 ACVRL1 PEAK1 PRKCG GSK3A FGFR4 INSRR PLK3 ULK3 CSNK1A1L CSNK1G3 RIOK3 RPS13 TNIK SIK3 MYO3A PDPK1 FGFR1 CAMK1D PRKD1 STYK1 PRKAA1 HASPIN CLK2 PRKCI MAST2 NUP98 MAP2K6 PAK1 STK35 DSTYK PAK3 AKT3 CDC7 PRP4K PDIK1L CSNK1G2 ACVR1B NPR2 PSMD6 SMG1 TLK1 ATM STK16 RIPK4 MAP3K9 DAPK3 SIK2 PRKCB COPB1 STK10 CDK5 MAP3K14 NEK5 UHMK1 MAPKAPK3 EPHA8 PKN3 VRK1 SRPK1 TESK1 SCYL3 PRKCH DMPK IGF1R MAP4K5 PIM1 MAPK13 AXL MKNK2 NEK10 DDR1 DYRK2 TSSK6 EIF2AK1 MTOR EIF2AK2 AKT2 FGFR2 ADCK5 STK38L MAP4K3 IRAK4 KPNB1 KDR BMPR2 MAPK1 MAST1 CDK4 SRC BTK PKN2 MAPKAPK2 RPS6KC1 RPL3 SRPK2 STK26 EPHA2 LIMK2 PTK7 CDC42BPB AURKA MAP3K20 CSNK1E BRSK1 STK38 CSNK2A3 RPL11 RPS6KB2 DCLK1 MAPK10 CASK ERBB3 GRK3 GSK3B STK32A STK11 PNCK PRKDC PLK1 IKBKE TSSK2 STK32C SNRK CDK10 EPHB2 TXK ABL2 CILK1 TBK1 NEK2 RPS6KA5 TTBK2 CDK1 IRAK3 TRIB3 EPHA3 MAPKAPK5 RPS6KA6 MOK DYRK1A VRK2 STKLD1 TP53RK NEK7 PLK5 RPS6KB1 PSKH2 DYRK3 RET TIE1 CDK18 CDK2 GRK6 TEC MAP4K4 CHUK FES BMPR1A NPR1 RAF1 HIPK2 PAK2 EPHB4 NTRK1 PDK2 ULK1 LRRK2 CAMK1G

Column: 13046_2023_Article_2600.nxml--Gene
Caption: PAK1PAK2PAK3ARHGEF7 (βPIX)ATP5EGUSB
Genes (5): GUSB PAK2 ATP5F1E PAK3 PAK1
